Paper: PMC10753046
Gene lists read by software from the paper's tables and supplementary files (Rummagene). Names were converted to human gene symbols, whatever the organism studied; row order is not kept.

Column: main.nxml--Up-regulate
Caption: RNU6-722P, CRISPLD1, RAD9B, AL360004.1, ANXA13, SLC26A7, CIITA, ALDH1A3, AC009974.1, GDA, EOMES, AC007406.5, and KCNH2 (**Table 1**)  The table of the first 15 differentially expressed host genes (DEHGs) in RM group compared to Ra groupGeneAC244453.2OTOAP1RNU6-722PCRISPLD1RAD9BAL360004.1ANXA13SLC26A7CIITAALDH1A3AC009974.1GDAEOMESAC007406.5KCNH2
Genes (9): ANGPTL4 BEND5 BICDL2 FOXJ1 IFNB1 IFNL1 NGF RASD1 RSPO2

Column: main.nxml--Unnamed_3
Genes (9): ALDH1A3 ANXA13 CIITA CRISPLD1 EOMES GDA KCNH2 RAD9B SLC26A7
